Paper: PMC7046194
Source: Rummagene, which extracts columns of genes from supplementary tables. Genes are given as human symbols even where the study used another organism, and not in the table's order.

Column: ppat.1008319.s003.docx-0-Gene
Caption: critical role in mitochondrial homeostasis, vesicular protein trafficking, and DNA repair mechanisms (Fig 4A; **S1 Table**)  Differentially regulated proteins in WT BMDC infected with respiratory syncytial virus (RSV) compared to uninfected WT BMDC.(DOCX)  Click here for additional data file
Genes (13): CDH1 VASP PRKCD TFAM MAPK14 NAPSA BCL2L1 PREX1 PEA15 RPS6 TFRC FOXM1 MAP2K1

Column: ppat.1008319.s004.docx-0-Gene
Caption: acid synthase that are involved in de novo synthesis of fatty acids (Fig 4B; **S2 Table**)  Differentially regulated proteins in SIRT1-deficient (SIRT1-/-) BMDC compared to WT BMDC.(DOCX)  Click here for additional data file
Genes (15): G6PD MS4A1 AR YWHAB CAV1 FASN PIK3C2A ACACA PRKAA1 FOXO3 ERCC4 ATG7 PTK2 IGF1R ATG3

Column: ppat.1008319.s005.docx-0-Gene
Caption: oxidative and ER stress, DNA damage and repair mechanisms, apoptosis and autophagy (Fig 4C; **S3 Table**)  Differentially regulated proteins in SIRT1-deficient (SIRT1-/-) BMDC infected with respiratory syncytial virus (RSV) compared to WT BMDC.(DOCX)  Click here for additional data file
Genes (52): GYS1 MS4A1 LDHA YWHAB RPTOR MYT1 CREB1 ERCC4 RAD50 ABL1 EIF4G1 PAK1 STAT5A PARP1 RICTOR PTK2 YBX1 CCND1 ELK1 RPS6KA1 ZAP70 TSC2 SLFN11 PLK1 HSBP1 EIF4E MAPK3 MAP2K1 CHEK1 STMN1 MSH6 PIK3C2A MIF ARAF MSI2 TRIM25 JAK2 LCK AKT1S1 ERBB3 CDH1 NOTCH3 MAPK8 VASP ETS1 CDKN1B EEF2K RAF1 PDK1 RPA2 XBP1 NOTCH1
